Paper: PMC4510577 (part 1 of 2)
Source: Rummagene, which extracts columns of genes from supplementary tables. Genes are given as human symbols even where the study used another organism, and not in the table's order.

Column: srep12319-s2.xls-Sheet1-Unnamed_0
Caption: Supplementary table 2
Genes (352): ABLIM2 ABO ADAMTS12 ADAMTS16 ADAMTS18 ADGRB3 ADM2 AGBL4 AIF1L AIFM3 AKR7L ALKAL2 ALOX5 AMER3 AMOTL2 ANK1 ANKS1B ARFGEF3 ARHGEF26 ARHGEF37 ARMH4 ASIC1 ASPNAT ASTN2 ATP8A2 B4GALNT2 BAIAP3 BATF3 BCAR3 BDNF BOLL BRSK2 C22orf23 C5orf52 CA12 CACNB2 CALCR CAV1 CCDC178 CCK CD70 CDH7 CERKL CFAP144 CFAP221 CFTR CH25H CHAD CHAT CHL1 CHODL CKM CLDN14 CLDN7 CLEC2L CNR1 CNTN5 CNTNAP5 COBL COL9A1 COPZ2 CPM CPNE5 CRACDL CRB3 CRIP1 CWH43 CXCL14 CXCL16 CXXC4 CYGB DACT2 DCLK1 DDAH1 DGAT2 DGKH DGKI DIRAS1 DLG5 DMRT2 DNAH11 DNASE1L2 DOK5 DPYSL5 DTX1 DUOXA1 DUSP4 DYSF E2F8 EFNB3 EFS ENPP1 ENTREP2 EOMES EPB41L1 EPHA6 EPHX4 ERG ESRP2 ESRRG EVA1A FAAH FABP7 FAM131B FAM13C FAM3B FAM47E-STBD1 FAM81A FAT1 FBLIM1 FBLN7 FBN3 FBP1 FGF10 FGF12 FGF3 FGFR4 FIGN FOXI3 FOXQ1 FRMD3 FRZB FSTL3 FXYD7 GABRA1 GABRD GABRG3 GALNT17 GAS6 GCOM1 GDNF GJB2 GLB1L3 GLRA3 GNAL GNG4 GPT2 GRB7 GREB1L GRIA4 GRM4 GSDME GUCY1A2 GULP1 HCN4 HDAC9 HID1 HMCN1 HMX3 HOMER3 HORMAD2 HOXA11 HS6ST3 HSD11B2 HTR4 IFNLR1 IHO1 IQSEC1 IRF8 KCNE1 KCNH5 KCNIP1 KCNIP3 KCNIP4 KCNK10 KCNS2 KCNV1 KCTD1 KDR KHDRBS3 KIAA1217 KIF1C LAMP3 LHFPL4 LMF1 LMO3 LOX LPIN1 LRRC15 LTF LY6H LYNX1 LYPD5 MAFB MAGI1 MAP7D2 MAST1 MATCAP1 MCOLN2 MCTP1 MEOX2 MET MINAR1 MME MOGAT1 MOS MOXD1 MRAS MTUS1 MXI1 NAALAD2 NAV2 NCAM2 NECAB1 NECTIN3 NELL2 NETO2 NEURL1 NIM1K NKX2-1 NMU NOL4 NPAS4 NRG1 NRK NRSN1 NTRK2 NWD2 NXPH2 OLFML2A ONECUT2 OSBPL6 OSMR OVOL2 OXGR1 P2RX2 P2RX5 P2RY6 P4HA2 PAPLN PAX1 PCGF2 PCSK1 PCSK9 PDE1C PDE2A PDE4A PDLIM2 PELO PENK PFKP PGCKA1 PGM5 PGR PHLDA3 PHYHIPL PIANP PLCD1 PLEKHG6 PLEKHH1 PLPP2 PLPPR1 PLPPR3 PMP22 PON3 POU3F2 POU4F2 PPARG PRICKLE1 PRKAA2 PRKAG3 PRKAR1B PRKCA PRMT8 PROK2 PRR21 PRTG RAB3C RAD51AP2 RALYL RAMP2 RAP1GAP RBM24 RBPJL RCAN2 RFPL2 RGS16 RGS22 RIC3 RIMS2 ROR2 RPS6KA2 RXRG SACK1B SAMD11 SAMD14 SAMD4A SCARA3 SEMA6D SEPTIN5 SERINC2 SFMBT1 SGK1 SHC2 SHE SLC24A4 SLC34A2 SLC35F3 SLC46A2 SLC6A7 SLIT2 SNAI2 SOX5 SP8 SPHKAP SPTSSB SSTR4 ST6GALNAC2 STK32A STXBP6 SYBU SYCP1 SYDE2 SYT12 TACC2 TACR1 TAMALIN TBC1D9 TCF24 TCF7 TDRP TEAD2 TEKT2 TERT TFAP2C THSD4 TLR2 TMC7 TMCC3 TMEFF2 TMEM121 TMEM121B TMEM132A TMEM196 TMEM200B TMEM37 TRPC4 TSHR TSLP TTLL10 TTPA TUBB3 TYMP USH1C VEGFC VWA5B2 WNK2 WNT2 WNT3A XKR4 ZFPM2 ZNF177

Column: srep12319-s2.xls-Sheet1-Unnamed_1
Caption: Supplementary table 2
Genes (170): ABO ADAM23 ADM2 ADRB1 AKAP19 AKR7L ANKRD63 ARHGAP20 ATOH1 BAIAP3 BCAR3 BMP8A BNIP3 C1QTNF1 CABLES1 CACNB2 CALCB CCDC181 CCNA1 CD177 CDC42BPA CDCP1 CHST6 CNR1 CNTFR CRACDL CRIP2 CYB561 DIRAS3 DLL4 DNM3 DOC2A DPYSL5 DSTN DYDC2 EBF3 EDARADD EFNA5 EOMES EPHB4 ERG ESRRG FAM110C FBLN1 FBLN5 FLT4 FOXQ1 FRMPD1 FST FZD2 GAREM1 GAS6 GBX1 GCM2 GFPT2 GFRA1 GJB6 GPR161 GRAMD2A GRB7 GRM8 GULP1 HAS3 HIC1 HOXA2 HOXA9 ICOSLG ITGA3 KCNH5 KCNV1 KIAA1217 KLHL35 LDLRAD4 LMO3 LOX LRRC32 LSR LY6H M1AP MAD2L2 MAP3K9 MAPRE2 MCOLN2 MYH10 NBL1 NCAM2 NCMAP NDRG4 NEFM NETO2 NEURL1 NIM1K NKAIN3 NOL4 NPAS3 NPPC NTRK1 NWD2 OBSL1 OLFML2B OTOP2 PAX6 PCSK1 PEG10 PENK PFKP PGR PLEKHG5 PMP22 PNMA2 PPP1R3C PPP4R4 PRICKLE1 PRKG1 PTHLH PTPN14 RAMP1 RAPGEF4 RASD2 RBM24 RFPL2 RGS22 RGS6 RIMS2 RORA RSPO4 RTKN RTKN2 RTN1 SCN9A SCUBE3 SEMA3F SGIP1 SH3BGR SH3BP4 SLC22A17 SLC24A4 SLC37A2 SLIT2 SMARCD3 SNTG2 SNX16 SOX5 SPAG6 SPHKAP ST6GAL2 SULF2 SYCE1 TBX20 TCERG1L TMCC2 TMEFF2 TMEM176A TOX2 TRIM47 TSPAN9 TUBB2B TUNAR UGGT2 WNT9B XKR7 YES1 ZC3H12C ZFHX3 ZFPM2 ZMYND11 ZNF454 ZNF578 ZNF729 ZSCAN18

Column: srep12319-s2.xls-Sheet1-Unnamed_2
Caption: Supplementary table 2
Genes (382): ABCG1 ABO ACE ACSL6 ACVR1C ADAMTS12 ADAMTS20 ADAMTS5 ADCY5 ADGRB3 AGBL4 AIFM3 AK5 ALKAL1 AMIGO1 AMOTL2 ANK1 ANKRD30B ANKS1B AP3B2 ARHGAP20 ARHGEF26 ARHGEF37 ARSJ ASAH2B ASIC1 ASIC2 ATP6V1C2 B4GALNT2 BAIAP2L1 BAIAP3 BCL2L11 BDNF BMPER BOC BSND C1QTNF12 C3orf70 C5orf52 CA3 CABYR CALCR CAV1 CCDC136 CCDC178 CDC20B CDH7 CDKN2A CERKL CFAP221 CGREF1 CHL1 CHN1 CHODL CHST8 CKM CNTNAP5 COCH COL15A1 COL1A2 COL4A4 COL9A1 COL9A2 CORO2B CPM CPNE2 CRIP1 CRIP2 CRMP1 CRTAC1 CSPG4 CYFIP1 DAPK2 DCHS1 DIRAS2 DLK1 DLK2 DNAJC6 DPYSL3 DUOXA1 DUSP18 DYSF E2F8 ECE1 EDNRA EGR2 EGR3 EIF4E3 ELMOD1 ENTREP2 EPHA5 EPHB4 EPN3 ERICH3 ERRFI1 FAAH FAM131B FAM135B FAM149A FAM162B FAM43B FAM81A FBLN1 FBN3 FBXO44 FGF12 FGF13 FGF14 FGF5 FN1 FNDC5 FOXG1 FOXI2 FRMPD4 FRZB FSTL1 FSTL3 FUT9 FZD8 GABRA2 GAS6 GATA6 GBX2 GFRA1 GFRA3 GHR GIPC2 GJA4 GLB1L2 GLS2 GNAL GOLGA8B GOLM1 GPR161 GPR68 GREB1L GRIN3A GRM8 GTF2IRD1 GULP1 HCK HCRTR1 HDAC9 HHATL HK1 HLCS HOMER3 HS3ST3A1 HSPA12A ICOSLG IFNLR1 IGF2BP1 IGFL3 IHO1 IL15RA IL17D IL17RD IRF8 ISM1 ITGA7 KCNB2 KCNIP2 KCNJ3 KCNJ5 KCNK12 KCNT2 KCNV1 KIAA1614 KIF21A KIF26B KLC2 KLF15 KRT5 KRTAP5-6 LBH LEF1 LEPR LIMCH1 LINGO2 LMO3 LMOD1 LOX LOXL1 LPAR2 LPAR3 LRRC32 LRRC55 LSR LTF LYSMD2 M1AP MAGI1 MAL2 MAP7D2 MAPRE2 MATN2 MCF2L2 MEOX2 MINAR1 MME MOCS1 MRAS MYH11 MYO1B MYO1C MYOM2 NAALAD2 NACAD NALCN NBL1 NCS1 NDRG4 NECTIN3 NELL2 NFATC2 NFIX NID2 NIM1K NLGN1 NOTCH3 NOVA1 NPY2R NRG1 NRK NTRK2 OBSL1 OLFML2B OSBPL6 OTOA OTX2 P2RX5 P4HA2 PACSIN1 PAK5 PALM2AKAP2 PANX2 PCSK1 PDE1C PDE2A PDE4B PDE4D PDE4DIP PDE8B PDK4 PDLIM4 PELO PFN2 PGM5 PHYHIPL PIANP PLA2G7 PLBD1 PLEKHO1 PLPPR3 PLPPR5 PODNL1 POPDC1 PPARG PPFIA2 PPFIBP2 PPM1N PRDM8 PRICKLE1 PRKCZ PROM1 PRRX2 PRSS55 PTCHD1 PTGR1 PTH2R PTPN3 PTPN5 PTPRD PTPRJ PTPRZ1 PXDC1 RAMP3 RAP1GAP RAPGEF5 RARB RARRES1 RBM24 RBP4 RBP7 RBPMS2 RETREG1 RGS20 RHBG RHOBTB1 RIMS1 RIMS4 RNF152 RNF157 RNF175 RNF180 ROBO2 RPS6KA2 S1PR3 SCUBE2 SEC31B SEMA3B SERINC2 SERP2 SERPINE2 SGIP1 SGK1 SH3BGRL2 SHC3 SHC4 SIK1 SLC12A8 SLC16A6 SLC24A4 SLC25A2 SLC4A4 SLC6A20 SLC6A9 SLCO5A1 SLIT2 SLITRK4 SNX25 SORBS3 SOWAHC SOX5 SOX7 SPATS2L SPHKAP SPINT1 SPSB1 SPSB4 SRD5A2 SSUH2 ST6GAL2 ST6GALNAC2 ST8SIA2 STEAP2 STK32B STRA6 SULF1 SYBU SYCE1 SYCP1 SYDE2 SYNE1 SYT1 SYT13 SYT14 TACR1 TBC1D1 TBX3 TCF15 THBD THBS1 THNSL2 TMC5 TMC7 TMEFF2 TMEM132C TMEM150C TMEM196 TMEM200B TMEM45B TNFRSF11B TOM1L1 TP73 TRPC4 TRPC5 TSLP TTLL6 TTPA UACA UCP1 WBP2NL WDR86 ZFP2 ZKSCAN7 ZNF215 ZNF300 ZNF365 ZNF501 ZNF662 ZNF804B

Column: srep12319-s2.xls-Sheet1-Unnamed_3
Caption: Supplementary table 2
Genes (294): ADAMTS20 ADAMTS7 ADAMTSL3 ADCY9 ADGRB3 ADGRG6 ADGRL4 ANKRD18B ANKRD30B ANO5 APBB1 APCDD1 ART5 ASIC2 B4GALNT2 BAIAP3 BDNF BEGAIN BMAL1 BMP3 BMP4 BRINP2 C1QL1 C1QTNF12 C1orf87 CA3 CA7 CABYR CACNG6 CALCR CAV2 CCDC39 CD8A CDA CDH7 CDKN2A CELF3 CFAP46 CFTR CGNL1 CHAD CHL1 CHODL CLUL1 CNTN5 COL1A2 CPM CRIM1 CRIP1 CTNND2 CXCL14 CXCL5 DES DIRAS2 DLK2 DNER DPP10 DPP4 DPP6 DRD4 DRGX DYSF ECRG4 EFNA1 EFNA5 EGR2 ELANE ENAH EPHA5 EPHX3 EPHX4 EPN3 ESM1 ESRP2 ESRRG EVC F13A1 FAM13C FAM47E-STBD1 FAM81A FBLIM1 FBN2 FBXO41 FGF12 FGFR2 FLI1 FOXB2 FOXI2 FOXQ1 FST FSTL5 GABRA2 GABRA4 GABRG3 GALNT17 GALNT9 GAREM1 GAS2 GAS6 GBX1 GCOM1 GHR GJB2 GJB3 GJC1 GMNC GNAL GNMT GPR139 GPR150 GPR161 GPR63 GRB14 GRB7 GUCY1A2 GULP1 HAAO HMCN1 HMGCLL1 HOMER3 HPSE HR HS3ST3A1 HSPB2 HTR1E IGF2BP1 IGSF9B ITGA3 ITIH5 ITPR3 JAG2 JPH1 KCNA4 KCNG2 KCNH2 KCNH7 KCNIP3 KCNJ3 KCNJ5 KCNQ4 KCNS3 KCNV1 KCTD1 KLC2 KLK13 KREMEN1 KRT19 LGALSL LINGO2 LMO3 LOX LRP3 LRRC4C LTF MAL2 MAPK4 MAPRE3 MARCHF1 MATK MCF2L MCF2L2 MCOLN2 MEIOC MICAL3 MME MMP16 MOCOS NAALAD2 NBL1 NCAM2 NCMAP NDRG4 NECTIN3 NEFM NELL2 NETO1 NEUROG1 NGF NKAIN3 NKD2 NOTCH3 NRG1 NRP1 NTRK3 OSMR OTOP1 OXGR1 P4HA2 PAK5 PALD1 PANX2 PAX9 PCDHAC1 PCP4L1 PCSK1 PDE2A PDE4D PDE5A PDLIM4 PDZD7 PENK PFN2 PGR PHF21B PHYHIPL PLCD1 PLK5 PNCK PON3 PPFIA2 PPP1R1B PRAC1 PRKCZ PRKG1 PRSS3 PTH2R RAB20 RAB3B RAPGEF4 RASGRF1 RASSF10 RASSF8 RBM24 RDH13 RDH16 RFPL2 RGS6 RIMS1 RNF157 RNF175 ROBO2 RPS6KA2 RTL5 SDK2 SEMA3F SEMA6A SEPTIN3 SERINC2 SERP2 SLC12A5 SLC16A2 SLC1A6 SLC24A4 SLC37A2 SLC38A3 SLC5A7 SLC6A7 SLCO5A1 SLIT2 SMOC1 SORBS3 SPAG6 SPSB4 SPTSSB SRRM4 ST6GAL2 ST8SIA2 STEAP2 SULF2 SYCE1 SYT1 SYT5 TACR3 TAFA5 TAMALIN TCF7 TLE1 TMCC2 TMEFF2 TMEM132C TMEM196 TMEM255B TOM1L1 TPPP3 TRPA1 TRPC4 TRPC5 TTC22 UPK3A USP29 USP44 VSNL1 VWA5B2 WDR72 WNK3 WNT5A XKR4 ZBTB8B ZNF214 ZNF215 ZNF300 ZNF462 ZNF518B ZSCAN23

Column: srep12319-s1.xls-Sheet1-Unnamed_1
Caption: Supplementary table 1
Genes (945): ABCC3 ABCC8 ABLIM2 ABO ACHE ACOXL ACTC1 ACTL8 ACTN2 ADAM11 ADAMTS12 ADAMTS14 ADAMTS16 ADAMTS18 ADAMTS2 ADAMTS20 ADAMTS7 ADCYAP1R1 ADGRB3 ADGRD1 ADGRL2 ADM2 AGBL4 AGTR1 AIF1L AIFM2 AIFM3 AKR7L ALDH1L1 ALKAL2 ALOX5 ALX3 AMER3 AMOTL2 ANGPTL2 ANGPTL8 ANHX ANK1 ANKDD1A ANKRD30B ANKS1B ANO3 AP1M2 APBB2 APOB ARFGEF3 ARHGEF10L ARHGEF26 ARHGEF37 ARMH4 ARVCF ASIC1 ASPG ASPNAT ASTN2 ATP13A5 ATP7B ATP8A2 AZGP1 B3GAT2 B4GALNT2 BAIAP2L1 BAIAP3 BATF3 BCAR3 BDKRB1 BDKRB2 BDNF BHLHA15 BIK BMP2 BMP4 BMP5 BMP6 BMPR1B BOLL BRINP2 BRSK2 BSND BTNL2 BTNL9 C10orf67 C14orf180 C16orf82 C17orf107 C1QL3 C1QTNF1 C1QTNF12 C1orf87 C22orf23 C2CD4B C5AR1 C5orf52 C6orf141 C7 C8orf82 CA10 CA12 CA4 CABP7 CACNA1A CACNB2 CACNB4 CADM3 CADPS CALB1 CALCR CAMK1G CARTPT CASR CATSPERQ CAV1 CCDC170 CCDC178 CCDC40 CCDC81 CCK CD177 CD1A CD70 CDC50B CDH18 CDH2 CDH6 CDH7 CDHR1 CEACAM7 CEP170B CERKL CFAP100 CFAP144 CFAP221 CFAP69 CFTR CGREF1 CH25H CHAD CHAT CHGB CHL1 CHODL CHRNA1 CHRNA3 CIMAP1D CKM CLC CLDN14 CLDN7 CLEC19A CLEC2L CLIC3 CLIC5 CMYA5 CNFN CNGA3 CNR1 CNTN1 CNTN5 CNTNAP4 CNTNAP5 COBL COCH COL11A1 COL15A1 COL18A1 COL1A1 COL1A2 COL25A1 COL26A1 COL5A3 COL7A1 COL9A1 COL9A2 COL9A3 COMP COPZ2 COX6B2 CPEB1 CPM CPNE5 CRABP1 CRABP2 CRACDL CRB3 CRCT1 CREG2 CRIP1 CRIPTO CRNN CSPG4 CSPG5 CSRP2 CST6 CTTNBP2 CUX2 CWH43 CXADR CXCL12 CXCL14 CXCL16 CXXC4 CYGB CYP11A1 CYP26B1 CYP2S1 CYP3A43 CYP4X1 DAB1 DACH2 DACT2 DBX1 DBX2 DCLK1 DDAH1 DEFB121 DGAT2 DGKH DGKI DHRS7C DIRAS1 DIRAS2 DKK2 DLC1 DLEU7 DLG3 DLG5 DLGAP4 DLK1 DLL4 DMPK DMRT1 DMRT2 DNAH11 DNAH9 DNASE1L2 DOCK6 DOK5 DOK7 DPYS DPYSL5 DRGX DSP DTX1 DUOXA1 DUSP26 DUSP4 DYNC1I1 DYSF E2F8 EDIL3 EFNB3 EFS EGFR EGR2 EIF4E1B ELAPOR1 ELAVL4 EMX2 ENPP1 ENTREP1 ENTREP2 EOMES EPB41L1 EPHA3 EPHA6 EPHX4 EPN3 ERG ERICH3 ESR1 ESRP2 ESRRG ESX1 ETNPPL ETV7 EVA1A F13A1 FA2H FAAH FABP7 FADS6 FAM110B FAM110C FAM131B FAM13C FAM171A1 FAM174B FAM20C FAM217A FAM228A FAM3B FAM47E-STBD1 FAM81A FARP1 FAT1 FBLIM1 FBLN7 FBN3 FBP1 FBXO16 FBXO41 FBXO44 FGF10 FGF12 FGF14 FGF23 FGF3 FGF5 FGFR2 FGFR4 FHOD3 FIGN FLNC FOXI3 FOXP2 FOXQ1 FRMD3 FRMD4A FRMD5 FRMPD1 FRZB FSTL3 FSTL4 FXYD7 FZD9 GABRA1 GABRB3 GABRD GABRG2 GABRG3 GABRQ GALNT17 GAS6 GATA4 GCKR GCOM1 GDAP1L1 GDF10 GDNF GFRA2 GHRHR GJA10 GJA4 GJB2 GLB1L3 GLDN GLIS3 GLRA3 GLS2 GLT1D1 GML GNAL GNG13 GNG4 GPR101 GPR143 GPR148 GPR26 GPR4 GPRC5A GPT2 GRB7 GREB1L GRIA1 GRIA4 GRID2 GRIK1 GRIN1 GRM3 GRM4 GRM5 GSC GSC2 GSDME GSTM3 GTF2A1L GUCY1A2 GULP1 HCN1 HCN4 HCRTR1 HDAC9 HES5 HEY2 HID1 HMCN1 HMX3 HNF4A HOMER3 HORMAD2 HOXA11 HS3ST1 HS3ST6 HS6ST3 HSD11B2 HTR1B HTR4 ID4 IFNLR1 IGF2 IGFBP1 IGFBPL1 IGFL2 IGFN1 IGSF1 IHO1 IL17C IL17REL INHBB INSM1 INSM2 INSRR IQSEC1 IRF8 ISL1 ISM2 ITGA2 ITGA7 ITIH5 IZUMO1R JAG2 JPH4 KANK4 KCNA4 KCND2 KCNE1 KCNG2 KCNH2 KCNH5 KCNIP1 KCNIP3 KCNIP4 KCNJ9 KCNK1 KCNK10 KCNK12 KCNK15 KCNQ2 KCNQ3 KCNS2 KCNS3 KCNV1 KCTD1 KDELR3 KDR KHDRBS3 KIAA1217 KIF17 KIF1C KITLG KLC2 KLF15 KLHDC7A KLHDC7B KLHL35 KLK11 KLK12 KLK2 KLK6 KLK9 KLRC1 KREMEN1 KRT19 KRT26 KRT39 KRT7 KRT84 KRT85 KRTAP10-2 KRTAP2-1 KRTAP2-3 L3MBTL1 LAMP3 LARP6 LCE1E LCE3A LGALS3 LGI2 LGR5 LHFPL4 LHX6 LIMS2 LIPI LMF1 LMO3 LOX LPAR3 LPIN1 LPIN3 LPO LRIT2 LRP1 LRRC15 LRRC38 LRRC8E LRRN2 LTF LVRN LY6H LYNX1 LYPD3 LYPD5 LYPD6 M1AP MACROH2A2 MAFB MAGEL2 MAGI1 MAMLD1 MAP7D2 MAPK13 MAPT MARCHF1 MARCHF11 MAST1 MATCAP1 MCHR2 MCIDAS MCOLN2 MCTP1 MEDAG MEGF11 MEOX2 MESP2 MET MINAR1 MME MMP1 MMP19 MMP23B MMP24 MMP3 MNX1 MOG MOGAT1 MOS MOXD1 MRAS MRGPRX1 MRGPRX4 MROH5 MSC MTNR1B MTUS1 MTUS2 MUC17 MXI1 MXRA5 MYBPHL MYO1B MYO6 MYRF NAALAD2 NAV2 NBEA NCAM2 NECAB1 NECTIN3 NELL2 NETO1 NETO2 NEURL1 NEUROG1 NGF NHSL2 NIM1K NKAIN4 NKX2-1 NLGN1 NMNAT2 NMS NMU NNMT NOL4 NOTCH3 NOTO NOX4 NPAS4 NPB NPFFR1 NPL NPTX1 NPY NR1H4 NRG1 NRIP2 NRK NRP2 NRSN1 NRXN1 NTMT2 NTN3 NTNG1 NTRK2 NUPR2 NWD2 NXPH2 OLFM3 OLFML1 OLFML2A ONECUT2 OPRM1 OR14I1 OR1I1 OR52B2 OR52B4 OR52J3 OR6B2 OR6C74 OR7D4 OSBPL6 OSMR OTOF OTOS OVOL2 OXGR1 P2RX2 P2RX5 P2RY6 P4HA2 PAH PALLD PALM2AKAP2 PALMD PAPLN PAX1 PCDH1 PCDH8 PCDHA10 PCDHA13 PCDHAC1 PCDHGA1 PCDHGA8 PCDHGB6 PCGF2 PCK1 PCOLCE2 PCSK1 PCSK9 PDE10A PDE1C PDE2A PDE4A PDE6B PDLIM2 PDLIM4 PDPN PDZRN4 PELO PENK PFKP PFN3 PGCKA1 PGM5 PGR PHF21B PHLDA3 PHOSPHO1 PHOX2B PHYHIPL PIANP PIEZO2 PKD2L1 PKHD1L1 PLA2G2D PLA2G7 PLBD1 PLCD1 PLD2 PLD5 PLEK2 PLEKHG3 PLEKHG6 PLEKHH1 PLPP2 PLPPR1 PLPPR3 PMP22 PNCK PNPLA5 PODXL2 PON3 POU2AF3 POU3F2 POU4F2 POU4F3 PPARG PPL PPP1R1B PPP2R2B PPP4R4 PRDM5 PRICKLE1 PRKAA2 PRKAG3 PRKAR1B PRKCA PRKD1 PRMT8 PRODH PROK2 PRR18 PRR21 PRR23C PRRX1 PRRX2 PRTG PSD3 PTCHD3 PTGFRN PTPN5 PTPRK PTPRN PTPRR PTPRT R3HDML RAB31 RAB3B RAB3C RAD51AP2 RALYL RAMP2 RAP1GAP RASGEF1C RASL11B RBM24 RBM46 RBMXL2 RBP4 RBP7 RBPJL RCAN2 REC114 RET RFPL2 RGCC RGL3 RGMA RGMB RGS16 RGS22 RGS7BP RHOD RIC3 RIMS2 RIPPLY2 RND3 RNF128 RNF157 RNF222 ROR2 RPRML RPS6KA2 RSPO3 RSPO4 RTKN RTN2 RTN4RL2 RXRG SAA4 SACK1B SACK1H SALL2 SALL3 SAMD11 SAMD14 SAMD4A SCARA3 SCGB1D4 SDC1 SEMA5B SEMA6D SEPTIN10 SEPTIN3 SEPTIN5 SERINC2 SERP2 SERPINB7 SEZ6 SFMBT1 SFRP5 SGK1 SGMS2 SH3BGRL2 SHANK2 SHC2 SHE SHISA6 SHISA9 SHOC1 SHTN1 SLC16A11 SLC16A9 SLC17A8 SLC1A3 SLC24A2 SLC24A4 SLC25A2 SLC26A11 SLC34A2 SLC35C1 SLC35F3 SLC38A3 SLC46A2 SLC5A7 SLC6A11 SLC6A12 SLC6A2 SLC6A7 SLC7A10 SLC7A14 SLFN12L SLIT2 SLN SMCP SMIM17 SNAI2 SNX16 SNX31 SOX11 SOX13 SOX3 SOX5 SP5 SP8 SPAG6 SPHKAP SPMIP6 SPRR2E SPTSSB SPX SRCIN1 SRD5A2 SRRM4 SSTR1 SSTR2 SSTR4 ST6GALNAC2 STK32A STXBP5L STXBP6 SULT2A1 SULT4A1 SVOP SYBU SYCE1 SYCP1 SYDE2 SYNDIG1L SYNE1 SYNGR3 SYT10 SYT12 TAC1 TACC2 TACR1 TACR3 TAFA3 TAMALIN TAS2R39 TAT TBC1D9 TCF24 TCF7 TCHHL1 TCIM TDRP TEAD2 TEKT2 TEKT4 TENM3 TERT TFAP2C TGFBI TGFBR3L THBD THNSL2 THSD4 TLR2 TMC7 TMCC3 TMEFF2 TMEM121 TMEM121B TMEM132A TMEM132E TMEM196 TMEM198 TMEM200B TMEM37 TMEM8B TNFRSF18 TNK1 TOM1L1 TPBG TPBGL TPTE TRIL TRPA1 TRPC3 TRPC4 TRPM3 TSHR TSLP TSPAN19 TTLL10 TTPA TUBB3 TUSC3 TYMP UACA UBL4B UCHL1 UGT1A1 UGT1A4 UGT3A2 UNC13A UNC5C UPK1B USH1C VASH2 VCAN VDR VEGFC VENTX VLDLR VWA2 VWA5B2 VWC2 WFIKKN1 WHRN WNK2 WNT2 WNT3A XKR4 ZDHHC11 ZFPM2 ZFR2 ZFYVE28 ZNF177 ZNF214 ZNF232 ZNF239 ZNF703 ZNF729

Column: srep12319-s1.xls-Sheet1-Unnamed_3
Caption: Supplementary table 1
Genes (671): A2ML1 ABCC8 ABHD12B ABO ADAM12 ADAM23 ADAMTS2 ADAMTS20 ADCY5 ADD2 ADGRD1 ADM2 ADRA1A ADRB1 AHNAK2 AKAP19 AKR7L ALOX5 ALX3 ANK1 ANK3 ANKRD30B ANKRD63 ANO2 ANO4 ANP32D ANTXR1 AP1M2 APCDD1 ARHGAP20 ARHGEF10L ARHGEF3 ARHGEF4 ARPP21 AS3MT ASCL4 ASIC2 ASPG ATCAY ATOH1 ATP12A ATP8B1 B3GNT3 B4GALNT2 BAIAP3 BCAR1 BCAR3 BDNF BMAL2 BMERB1 BMP2 BMP8A BMP8B BMPER BNIP3 BPIFA3 BSX BTG4 C10orf53 C1QTNF1 C1QTNF12 C2CD4A C2CD4B C3orf80 CA12 CA7 CABLES1 CACNA1A CACNA1B CACNA2D3 CACNB2 CACNG6 CALCB CASR CBLN1 CBS CCDC148 CCDC178 CCDC181 CCDC3 CCER1 CCL2 CCNA1 CD177 CDC42BPA CDCP1 CDH7 CEP170B CES5A CFAP221 CFAP65 CFAP69 CGNL1 CHAT CHODL CHRM1 CHRNA7 CHST3 CHST4 CHST6 CHST9 CIMIP6 CKM CLDN5 CLEC3A CLEC4G CMKLR2 CNR1 CNTFR CNTN4 COL11A1 COL12A1 COL17A1 COL26A1 COL27A1 COL5A2 COL5A3 COL6A2 COL7A1 COL9A3 COMP CPNE7 CPXM1 CRACDL CRIP2 CRLF1 CRYGA CSPG4 CTBP2 CTNNA2 CTNNA3 CYB561 CYP26A1 CYP27A1 CYP2S1 DBX2 DCLK1 DCLK3 DDAH1 DEFB123 DEUP1 DIRAS3 DLG2 DLL4 DMPK DNAH9 DNER DNM3 DOC2A DOCK1 DOCK9 DOK5 DOK6 DPF1 DPP10 DPYSL5 DRD1 DRD2 DSC2 DSC3 DSTN DTNA DUOXA1 DUOXA2 DUSP15 DYDC2 EBF3 EBLN1 EDARADD EDNRB EFNA5 EFNB3 EFS EGLN3 EGR4 ELMOD1 ELOA2 EMILIN3 ENOX1 EOMES EPB41L1 EPB41L4A EPHA4 EPHA6 EPHB4 ERG ERRFI1 ESPN ESRP1 ESRRG EVA1A F13B FAM107A FAM110B FAM110C FAM170B FAM174B FAM228A FBLIM1 FBLN1 FBLN5 FBN1 FBXL16 FCAMR FEZF2 FIBCD1 FLT4 FMN2 FNBP1L FOXF2 FOXQ1 FPR3 FRMD4A FRMPD1 FST FYB2 FZD2 GABBR2 GABRB3 GABRG3 GADL1 GALNT9 GAREM1 GAS6 GATA2 GATA5 GBX1 GCM2 GFPT2 GFRA1 GJB3 GJB6 GJD2 GJD4 GLI3 GLYAT GOLGA8B GP1BB GPC1 GPR135 GPR161 GPR27 GPR6 GPRC5C GRAMD2A GRB7 GRIA4 GRIK3 GRIN2A GRIN2D GRIN3A GRM5 GRM7 GRM8 GSC GSC2 GSTO2 GULP1 GXYLT2 HAGHL HAP1 HAS3 HCK HCN2 HCRTR1 HDGFL3 HEPACAM HIC1 HID1 HLF HMSD HMX3 HNF1B HNRNPCL1 HOXA10 HOXA2 HOXA9 HOXB7 HPCAL4 HR HRC HS3ST6 HS6ST3 ICOSLG IFNL4 IGFBP5 IGFL2 IGSF21 IHO1 INSM1 INSYN2A IQCF2 ISM1 ISM2 ITGA3 ITGA7 ITGA9 ITGB4 ITIH2 JPH2 JPH3 KANK4 KAZN KCNA7 KCNC3 KCND2 KCNH5 KCNJ3 KCNV1 KDELR3 KDF1 KIAA1217 KIRREL1 KLC3 KLHDC8A KLHL1 KLHL14 KLHL35 KLK13 KRT10 KRT25 KRT27 KRT6A KRTAP13-2 KRTAP2-3 KRTAP5-1 L3MBTL4 LALBA LAMA3 LAMA5 LAYN LCE1B LCE6A LDHAL6A LDLRAD3 LDLRAD4 LGMN LHCGR LINGO1 LMNA LMO3 LOX LPIN1 LRP1 LRRC32 LRRC36 LRRC38 LRRC4C LSR LY6H LYSMD2 M1AP MACROD2 MAD2L2 MALL MAP2 MAP3K9 MAPRE2 MARCHF4 MARK1 MAST1 MCIDAS MCOLN2 MEOX2 MFAP2 MGAT5B MIA3 MMP23B MN1 MNS1 MOGAT2 MOGAT3 MPPED1 MSX2 MTNR1B MYH10 MYH11 MYO3A MYOF NALCN NBL1 NBPF3 NCAM2 NCKAP5 NCMAP NDFIP2 NDRG4 NEFH NEFM NETO2 NEURL1 NEUROD1 NEUROG1 NIM1K NKAIN3 NKX2-5 NLGN2 NOL4 NOS1 NOTO NOX4 NPAS3 NPB NPHS2 NPPC NPW NR2E1 NRG2 NRP1 NRXN3 NTRK1 NWD2 NXN NXPE1 NXPH2 NXPH3 NYAP2 OBSL1 OLFML2B OR10A4 OR10K2 OR10W1 OR1A1 OR3A1 OR4X2 OR51F2 OR5AU1 OR6A2 OR6C1 OR6Q1 OR6S1 OSBPL6 OTOP2 OTUD7B OXGR1 P2RY6 P3H3 PABPC3 PAK6 PALMD PAMR1 PAPLN PAX6 PCSK1 PCSK2 PDE4B PEG10 PENK PFKP PGLYRP1 PGR PHLDA1 PHOX2A PHYHIPL PIEZO2 PKD1L2 PKDREJ PLA2G12B PLAC9 PLCE1 PLEKHG5 PLEKHG6 PLPPR3 PLXDC2 PMP22 PNMA2 PNMA8B PODN POU2AF2 POU4F2 PPM1H PPP1R1B PPP1R3C PPP1R3G PPP4R4 PRDM13 PRICKLE1 PRKG1 PRPH PRR35 PRRX2 PSD2 PTCHD3 PTGDR PTGER1 PTGIS PTHLH PTPN14 PTPRB PTPRR RAB3IL1 RAD21L1 RAMP1 RAMP2 RAP1GAP RAPGEF4 RARB RASD2 RASSF8 RBM11 RBM24 RBMS1 RBP4 RBPJL REC114 REG1A REG3G RELN RET RFPL2 RGL3 RGMB RGS20 RGS22 RGS6 RHBDL1 RIMS2 RIMS4 RNF152 RNF17 ROBO2 RORA RPH3A RPRML RSPH6A RSPO1 RSPO4 RTKN RTKN2 RTN1 SCAMP5 SCG2 SCG3 SCN9A SCNN1B SCT SCUBE3 SDR16C5 SEC14L4 SEMA3F SERPINA5 SERPINB7 SERPING1 SEZ6 SEZ6L2 SFRP5 SGIP1 SH3BGR SH3BP4 SH3RF3 SHC2 SIAH3 SKAP1 SLAIN1 SLC13A3 SLC16A9 SLC22A17 SLC22A24 SLC24A3 SLC24A4 SLC26A5 SLC37A2 SLC38A3 SLC38A8 SLC4A8 SLC5A4 SLC5A8 SLC6A2 SLC6A4 SLCO1A2 SLIT2 SMARCD3 SNRPN SNTG2 SNX16 SOX5 SOX7 SOX8 SPAG6 SPHKAP SPO11 SPTBN1 ST6GAL2 STOML3 SULF2 SV2C SVOP SYCE1 SYCP1 SYDE1 SYNGR3 SYNPO2L SYT4 TAT TBC1D12 TBX18 TBX20 TBX5 TCERG1L TCF7L1 TDRP TECTA TEKT4 TEKTL1 THAP10 THSD1 THSD7B THY1 TIMP3 TLCD3B TM6SF2 TMCC2 TMEFF2 TMEM121 TMEM132A TMEM132D TMEM176A TMEM26 TMEM263 TMEM45B TMEM61 TMTC1 TOX2 TOX3 TRHDE TRIM17 TRIM47 TRPC4 TSPAN9 TTBK1 TTC9 TTLL10 TTLL6 TUBB2B TUBB3 TUBB8 TUNAR TVP23A TWIST1 UCN3 UGGT2 UGT1A3 USP44 UTF1 VCAM1 VGLL2 VSTM4 VWA1 VWC2 WFDC12 WNT2 WNT9B XKR7 YES1 ZBTB8A ZC3H12C ZFHX3 ZFPM2 ZIC1 ZMYND11 ZMYND15 ZNF177 ZNF239 ZNF385B ZNF385D ZNF454 ZNF578 ZNF729 ZSCAN18 ZSWIM2 ZSWIM5
